Paper: PMC4172906
Source: Rummagene, which extracts columns of genes from supplementary tables. Genes are given as human symbols even where the study used another organism, and not in the table's order.

Column: 40478_2014_Article_9100.nxml--Variant_s
Caption: In other 56 samples (56/177=3**2**)  Variants of unknown significance (Vous)NEBRYR1LAMA2COL6A3HSPG2MHsr42SYNE2MYH7TTNCOL6a3SYNE1SMCHD1RYRFHL1MYH2FLNCCOL6A2MYBPC2LDB3PHKA1TMEM43HCMsr47DYSFCOL6A1AVSDsr44ATP7AKBTBD13CNTN1
Genes (23): MYH2 PHKA1 HSPG2 LAMA2 NEB TTN ATP7A COL6A3 LDB3 SYNE1 CNTN1 MYBPC2 FLNC COL6A1 DYSF COL6A2 TMEM43 RYR1 KBTBD13 SYNE2 SMCHD1 MYH7 FHL1

Column: 40478_2014_9100_MOESM5_ESM.xls-Foglio1-Unnamed_2
Caption: genome, like titin (TTN) or dystrophin (DMD), were selected. The target sequences, corresponding to 0.**5**  Additional file 5: Table S3.: Control variants. (XLS 32 KB)
Genes (17): TRIM32 SELENON DYSF LARGE1 SGCD LMNA POMT1 TCAP FKTN TNPO3 CAV3 CAPN3 FKRP ANO5 SGCG POMT2 POMGNT1

Column: 40478_2014_9100_MOESM1_ESM.xls-MotorHaloplex_Gene_Group-Unnamed_1
Caption: 93 genes that are universally considered as genetic causes of nonsyndromic myopathies (Additional file **1**)  Additional file 1: Table S1.: List of genes. (XLS 32 KB)
Genes (93): NEB TK2 FHL1 TRIM32 ENO3 MTM1 CPT1B TNPO3 TMEM43 LARGE1 CAPN3 POMT1 PYGM CNTN1 SGCA POMGNT2 POMGNT1 VCP SUCLA2 ACADVL TCAP CPT2 DNM2 ATP7A SYNE2 MYBPC3 COL6A3 BAG3 RYR1 SYNE1 BIN1 ACTA1 LMNA GAA MEGF10 AGL DMD SGCB TPM2 MYH7 POMT2 PFKM DOLK TPM3 GYG1 MYOT MYH2 COL6A1 KBTBD13 CFL2 CAVIN1 PGK1 SLC25A20 DPM3 DES PHKA1 DNAJB6 DYSF LDB3 LAMA2 TTN SGCG PLEC EMD FLNC FKTN ITGA7 LDHA GYS1 CAV3 GBE1 FKRP CRPPA B3GALNT2 ATP2A1 SGCD CACNA1S COL6A2 SELENON GMPPB GNE CHKB SMCHD1 DPM2 PDE9A PGAM2 CRYAB ANO5 SLC22A5 PGM1 RRM2B TNNT1 LAMP2
